Paper: PMC7723718
Gene lists read by software from the paper's tables and supplementary files (Rummagene). Names were converted to human gene symbols, whatever the organism studied; row order is not kept.

Column: WJCC-8-5962.nxml--Unnamed_0
Caption: In February **2**  Possible mutation sites in the patient associated with hemochromatosis or psoriasisPIEZO1IFIH1KRT8POFUT1FLGKRT2TGM5
Genes (7): FLG, IFIH1, KRT2, KRT8, PIEZO1, POFUT1, TGM5
